Source: Rummagene, which extracts columns of genes from supplementary tables. Genes are given as human symbols even where the study used another organism, and not in the table's order.

Genes (5): HSD17B2 IFT20 MT-ND1 RPP30 GAPDH
Column: CPR-58-e13819-s001.xlsx-Sheet1-qPCR_Primers

Paper: PMC12240636
